Paper: PMC13560301
Gene lists read by software from the paper's tables and supplementary files (Rummagene). Names were converted to human gene symbols, whatever the organism studied; row order is not kept.

Column: v1.xml-Table_1-Target; v2.xml-TABLE_1-Targets; ANIE-65-e4580510-s001.pdf-2-Unnamed_0
Genes (6): BPTF, BRD9, BRD7, KAT2A, KAT2B, CECR2
